Gene lists read by software from the paper's tables and supplementary files (Rummagene). Names were converted to human gene symbols, whatever the organism studied; row order is not kept.

Genes (23): TGM2, ARSI, ADH1B, FFAR2, SLC2A5, OR11H7, CWH43, TRIM72, DNAH8, APCDD1, USP11, INSRR, MALL, DEFB132, ACTL8, LRRC36, SLC6A19, CHST5, ASB4, PGLYRP2, HBM, NKX1-2, ANGPTL3
Column: pnas.2403331121.sapp.pdf-3-DSCAM-AS1

Genes (21): CA9, MEP1A, MYCN, NKX3-1, RGS4, OR8D1, BEST4, P2RX6, MMP23B, NRAP, LYPD3, CYP4F22, ST6GALNAC3, LPL, SLC36A4, TERT, SMKR1, HK2, PIWIL4, SLC16A6, SOCS2
Column: pnas.2403331121.sapp.pdf-4-CCDC83

Genes (31): TPBGL, APOA5, IL17D, ATOH1, GLYATL2, SOX9, PSAT1, TDRD6, ZNF853, TNFRSF8, TMEM123, SPDEF, MYBL2, BGN, MICAL2, SMIM45, ELFN1, RSPO3, COL2A1, PKP1, MT1E, HMGCS2, SPRY4, SHH, YY2, CPED1, TXNDC12, SCD, AGR2, KCNMA1, CCKBR
Column: pnas.2403331121.sapp.pdf-5-RP11-151A6_4

Genes (30): KLK3, GLP1R, GLIPR1L2, PLA2G4D, STPG3, ADGRF5, UFSP1, HRH3, HSPA2, ALG1L2, CAMKK1, CCDC166, MFSD2A, ACTL10, HPDL, AAK1, FN1, POU2AF1, STEAP4, SLC35D4, AKAP7, HNRNPUL1, PLA2G7, NECAB1, KCNK5, ABCG2, DDN, CDH17, LGI2, TBXAS1
Column: pnas.2403331121.sapp.pdf-6-ARHGAP9

Genes (25): TMC1, NAT16, BEND6, LAMP3, PER3, ABCC4, SLCO2A1, KLK2, CAMKV, FMOD, BMP6, RCN2, SLC7A10, ENKUR, CP, C11orf21, VGF, LYAR, LRRC8A, ATP12A, EAF2, ZNF556, SLC22A31, RTN4RL2, IQGAP2
Column: pnas.2403331121.sapp.pdf-7-SPATA3-AS1

Genes (30): FGFBP3, LGALS4, RHOH, SLAIN1, RAMP2, EGR1, CHODL, GPRC5A, SNAI1, TMEM210, RPRML, HABP2, GCNT1, ALPL, SLC7A5, TACSTD2, KAZN, AQP3, IL4I1, STUM, PDGFRB, FAM111B, PRELID1, EFNA3, SLC6A8, TLL2, EMP1, SLC12A2, RASD2, PLCB2
Column: pnas.2403331121.sapp.pdf-8-AL031320_1

Genes (28): PLPP4, HOXC8, CFL1, MLLT3, ATP2A3, ZDHHC14, HSD11B2, TMEM63C, EMC4, BCAT1, TMED6, EGLN3, MYC, MTTP, KCNC4, GALNT1, CORO2A, F8A3, HTRA3, PHLDA2, FJX1, IKZF3, HSPB6, CDCA7, MANEAL, KCNQ2, RIPOR2, ADAMTS6
Column: pnas.2403331121.sapp.pdf-9-MUCL1

Genes (27): KISS1R, SLCO4A1, DDIT4, PYCR1, RHOF, UQCC4, TNC, SYT4, SAMD13, ADGRL1, RGS5, TRAPPC13, TSPYL2, GSTA4, TMEM158, CABP1, DCAF12, RASGEF1C, JPH1, WNT10B, EPOP, INMT, KCMF1, F3, GADD45G, CCNP, DKK1
Column: pnas.2403331121.sapp.pdf-10-FCGBP

Genes (30): AHNAK2, ENAH, NFIA, RGS16, IGFBP3, UBE4A, CYP1A2, ARMC12, NOX5, PITX3, KCNT1, SCARA5, SLC1A5, CIART, TNS4, FAM184B, CHRNA2, RIPK1, CCDC85B, NRP2, PPM1J, SCN4B, SNAP25, CCDC78, ARC, CA12, SOX5, AUTS2, MYRIP, F2RL3
Column: pnas.2403331121.sapp.pdf-11-ABCC11

Genes (33): BCAS1, BEGAIN, BCL3, HOPX, SDF2L1, DHRS2, DCT, SPOCK2, HAPLN2, SYNPO2, DLX2, ARL5B, SPOCK1, SOX12, THSD4, RHCE, TLCD1, GCK, TPM3, BTC, TRNP1, S100P, ADPRHL1, PARN, PITX1, COL4A2, HIP1, LMAN2, PA2G4, PRSS23, ELL2, FAM177B, EI24
Column: pnas.2403331121.sapp.pdf-12-KLRG2

Genes (26): LRRN1, FAM86B1, PDCD5, GLDN, DHFR, PRKN, ODAD3, PKDREJ, MPP3, BMP2K, ANKRD35, DGKG, GPER1, CCDC110, NOLC1, TNPO2, SLC7A11, CNNM1, TTYH2, GNG12, NPR3, KLK4, SLC26A3, PPP3CA, UGT2B28, EEF2KMT
Column: pnas.2403331121.sapp.pdf-13-C11orf1

Genes (29): SYT12, EFCC1, RBM24, MB, SLC9A7, ALOX12B, SLC45A3, NLRP6, CR2, DDC, SH2D2A, HES7, FCHO1, CLEC11A, NT5M, ZNF835, RRS1, APLN, KLK15, ZNF66, BHLHA15, PAPOLA, KASH5, ABRACL, UBXN2B, WNT8B, PMEPA1, SGPP2, STC2
Column: pnas.2403331121.sapp.pdf-14-FERMT1

Genes (33): COMP, DUSP2, RIN1, NT5E, ABCA2, SLC68A1, MED12, SCNN1A, HINT3, ZG16B, PLA2G4F, FOS, FADS1, PLXND1, NID1, PDK1, CPNE7, PZP, TXLNB, TMPRSS2, NHSL1, CFD, UBE2V2, CACNA1D, VDR, GLB1L2, ZDHHC19, CEND1, UCP1, ARG2, SUSD2, PYCR3, KCTD15
Column: pnas.2403331121.sapp.pdf-15-TMEM25

Genes (31): LNP1, VCAN, CACNA1H, ATP6V1C2, NPPC, FLRT1, DUSP9, CPLX2, SLC39A4, LRP8, PRR22, BPGM, LIPG, ITGA2, LFNG, LIMK1, ETV4, LENG9, PARM1, CDIN1, SLC20A1, CHRM1, HMGCS1, TMEM243, FOXN2, OST4, PRLR, LY6E, IFRD2, SLC43A1, KAZALD1
Column: pnas.2403331121.sapp.pdf-16-RP11-95P2_3

Genes (33): PTMA, IL1R2, RASA4, ACP4, PDE9A, ZNRF3, SAPCD2, LINGO3, L3HYPDH, AGTR1, LRRC26, FGFR4, NPTX1, NCKAP1, USP2, TOMM40, CREB3L2, HPD, GATA2, OPN1SW, CALU, ZNF207, PPAT, COQ8A, MTRR, NFIB, RBM11, API5, RNH1, SPTBN2, ALOXE3, PRELID3A, SLC38A2
Column: pnas.2403331121.sapp.pdf-17-RN7SL832P

Genes (30): VSTM2L, FAXDC2, CENPH, DUSP10, SH3BGRL3, SLC71A2, PSMA6, GREB1, MTMR6, MATK, LYRM7, REG4, PEG3, C1QL4, NUDT8, ABITRAM, KLF5, UST, LGALSL, OLFM2, ANKRD34A, SAXO5, NEURL1, FUNDC1, CREB3L1, ARHGAP6, TMTC4, RIN2, PHYHIP, EMSY
Column: pnas.2403331121.sapp.pdf-18-CTD-2186M15_3

Genes (29): METTL26, STEAP3, CHDH, SHISA5, NETO1, LINGO1, SERPINE2, CNKSR2, GLDC, BOLL, LCN12, ADGRB1, MSI2, NETO2, SCARB1, ATP1B3, RHOU, MXRA8, NCR3LG1, CLIP2, ATP1A3, CELF5, STAC, HBEGF, SCRT1, MAT1A, BEST1, HES1, AGMAT
Column: pnas.2403331121.sapp.pdf-19-ICAM5

Genes (29): CD44, SLC24A1, GRM3, NCBP2, FOXRED2, IMPACT, TSC22D3, LRRCC1, C5AR1, CALCB, POPDC3, EREG, AQP1, ITPK1, MCCC2, GTF3A, FABP5, DUSP7, MGLL, NUP54, PIMREG, CLOCK, SYNE3, HNRNPUL2, ADAMTS9, FAM171B, ALDH3B2, MUC5AC, CDC42EP1
Column: pnas.2403331121.sapp.pdf-20-PIGW

Genes (37): LRRC8D, SLCO5A1, LAMC3, CFAP97, SNX32, CDK19, MT1X, GC, NPY, ESPN, MPIG6B, PPP1R1B, IDI1, CNTNAP2, FRMPD3, RUMY3, SRXN1, FNDC10, PKP3, TCERG1, THBS1, SLC7A2, DUSP4, P2RY11, GNAQ, ADGRF1, PRICKLE2, PMP22, SLC35F2, YDJC, NPR1, CFAP52, ACY1, SLC38A4, EGR3, AJM1, KCNQ1
Column: pnas.2403331121.sapp.pdf-21-DERL3

Genes (28): PRUNE2, MPV17L, CDC6, KRT19, AKR7A3, MBNL3, TMEM9B, A2M, PKDCC, LRRC34, RERG, PROCR, QNG1, SYTL2, COXFA4L2, FTCDNL1, ASIC1, PRDM13, MLEC, PEG10, TXNL4A, MAPK4, PPP1R14B, SLC6A6, TSEN2, CPLANE2, ANKRD62, MINDY4
Column: pnas.2403331121.sapp.pdf-22-CBY1

Genes (32): ZNG1F, PKM, PTRH2, SLC43A3, SLC7A1, NOD1, THAP5, ASB13, C9orf152, NUP58, SMIM19, NCALD, KCNJ9, ANKRD16, KREMEN2, COL5A1, KICS2, ZBED3, ANK2, DNAAF5, ABHD1, SLC6A11, UTP4, TMEM52, VTI1B, GOLIM4, SLC1A4, WNT7B, TIPIN, BMX, CYP4V2, FAM178B
Column: pnas.2403331121.sapp.pdf-23-RCN3

Genes (27): NFE2L1, CA3, INSYN2A, MRM1, TRPC3, BANK1, IGFBP1, TNIK, PLPP3, MRO, ANKS6, ABHD11, OIP5, ABCC2, BORA, FAM53A, PIK3R3, VEGFB, PGP, PLA2G3, PLAT, TRERF1, FHIT, KLK1, PLEKHN1, PSD4, TRMT61A
Column: pnas.2403331121.sapp.pdf-24-LRRC59

Genes (34): TUBA4A, TUB, ASB11, PARP3, BATF3, EIF4EBP1, EIF4EBP3, NPM3, PTGFR, CENPP, ALDH1L2, PDSS1, BOP1, B4GALNT4, DESI1, ZCCHC24, ALDH1B1, LAMB3, SRBD1, UTP15, ASNS, NR2F1, GSTCD, LCMT2, TRIP13, ZMIZ2, PCYT2, METTL8, BHLHE41, MINAR1, DSCAM, PTGS2, PWP2, YTHDC2
Column: pnas.2403331121.sapp.pdf-25-TSKU

Genes (32): HSPA5, TP53, POLR2I, C8G, NME6, NCS1, ANKRD17, NMRK1, ATP6V1H, TPCN1, RRP9, TNNC1, ARID3C, ITPR3, ANGPTL4, DYNLT4, NT5DC2, ENTR1, MSTO1, EPM2A, LIN7A, LHFPL6, ACTR3B, COA7, SDSL, MAFF, CISD3, LOXL1, ZP3, RABEPK, LMLN, PCSK7
Column: pnas.2403331121.sapp.pdf-26-LINC00839

Genes (32): PERM1, UPK3A, MZB1, CELSR1, SAR1B, LAD1, KLF10, THBS4, EBAG9, ATAD3A, PRKCA, SORD, CCNE1, SLC1A3, HDDC3, INAFM2, CCDC86, PROSER1, ARHGEF37, MCMDC2, CRKL, ERGIC1, NR1D1, ICAM3, ALDH4A1, PER1, LSM1, STX2, PAQR5, MYBBP1A, C3orf80, TNFRSF11B
Column: pnas.2403331121.sapp.pdf-27-AP003900_6

Genes (31): RTN4RL1, ZNF296, QTGAL, ODR4, SLC9A5, DHODH, NIFK, VIPR1, ERVMER34-1, UHRF1, LRRC49, ALDH3B1, CAMK2D, CTNND2, SCG2, PFAS, MEST, TAF4B, GCSH, C5, TESC, TMEM88, NOP2, PDK4, POLR3K, ORC2, PPP2R5E, CCNJ, TSPAN17, UBIAD1, METTL1
Column: pnas.2403331121.sapp.pdf-28-STOML1

Genes (32): CIMAP1B, ARSG, ZNF384, NRARP, NPAS1, IL36RN, ZFP69, KPNA3, HEBP2, PDIA4, PDE12, HOXA13, KLF9, NME1-NME2, GSTA2, CMC2, TNFRSF21, FARSB, TPPP3, SLC2A4, MARVELD1, GLTPD2, RIMOC1, CCDC74A, PRODH, PRKCD, ZNF789, CKAP2L, HEY1, SMC1B, SARDH, FBXO4
Column: pnas.2403331121.sapp.pdf-29-ZDHHC8P1

Genes (32): HOXC12, RELN, WSB2, GPT2, WARS2, MAPKAPK3, TLX1, RND3, HNRNPH3, CRELD2, EEPD1, LMBRD2, PECR, C1orf122, ELOVL6, PAX2, VASN, ADISSP, NOL6, TMEM45A, FAF2, MTHFD1L, C11orf24, KIAA0930, DNAJC4, MAML3, CNOT11, TXNDC5, FGL1, ZNF367, BLM, CYP2U1
Column: pnas.2403331121.sapp.pdf-30-ASS1

Genes (34): ADRB2, JAK3, CRACR2B, TSPAN1, PSMG1, CXorf38, SNTB2, ASB9, HSPG2, OTUD6B, NOCT, EML6, PRIM2, DGKD, CLN6, SULT1A1, ZPLD1, RAB1A, RFT1, EDN2, PIK3R1, SUMO2, PLA1A, RUMY4, SLC35F6, IL17RB, KCTD13, FAM120C, CILP2, BZW2, PRKACB, GAL, CAPN5, PLAAT3
Column: pnas.2403331121.sapp.pdf-31-PUS1

Genes (35): DAZAP1, LRRC73, SLC60A1, DIMT1, NLGN1, AKT1, NUDT18, USP54, SEC24D, ANTXR2, SRP14, SLC19A1, ZNF485, PTGER4, TTC27, RNF224, PLCE1, GAPDH, LRP11, PSPH, GALNT18, WDR4, PLTP, RARB, CHURC1, PRADC1, LIMCH1, ANAPC1, SLC6A9, METTL23, F12, CUTC, PAK1IP1, KLF15, ABHD3
Column: pnas.2403331121.sapp.pdf-32-QSOX2

Genes (32): E2F2, TFAP4, ZBTB32, SULT1A2, C1orf21, HSD11B1L, DNAJB11, ETS2, IPO8, GNG13, FTH1, NAPA, KLB, TASOR2, YBX2, FZD8, ENG, TMEM141, DR1, GPT, LRRC37A3, PTGES, GFOD1, HAUS2, SLC9A1, RAPGEF3, RIOX2, SLC39A8, TIMM10B, RAB39B, ODAM, BCL2
Column: pnas.2403331121.sapp.pdf-33-ZMAT1

Genes (33): VARS1, CORO1A, IL17RD, MCIDAS, MAF, TLE3, GNAZ, ZFR, RIMS3, BEND3, PNO1, EMC9, EXOC3L1, RAP1GAP, DNAJC3, ETV5, CCDC90B, NDUFS8, TM4SF5, SLC3A2, BTG2, SCUBE2, PUS7, GNA12, PXMP4, VWA2, MLPH, STXBP6, ZFPL1, NCOA6, RELT, NFAT5, ATP6V0A2
Column: pnas.2403331121.sapp.pdf-34-ADCY3

Genes (32): NDUFA8, ONECUT2, GRIN1, ADM2, FZD9, SCARF2, FBXW7, B3GNT3, EARS2, SKA3, PRR7, PNP, ANG, HDDC2, ZFHX3, TMEM121, MBLAC2, TNRC6B, IQSEC1, PMM2, TMEM223, MID2, TMEM184A, DCAF4, SARM1, ZNF34, PC, NUPR1, IMPA2, RAD18, NAT10, ATP5MC1
Column: pnas.2403331121.sapp.pdf-35-ABAT

Genes (31): TNRC6C, RMI1, ACOXL, PTCD2, CEBPG, SLAIN2, YES1, PPIL1, EEF2K, HOMER2, SH2B2, TOX3, GRIN3A, TRIM14, APRT, SFN, KLHL30, SLC1A1, HAGHL, SF3B6, PINX1, NIPA2, PPAN, ZMYND11, BAIAP2L2, RUMY2, CENPN, FUS, GNPNAT1, TENT2, H2AZ2
Column: pnas.2403331121.sapp.pdf-36-SUPT3H

Genes (35): C3orf70, MANF, RBMY1A1, INTS12, SMAGP, AP1B1, SACS, OXLD1, APOH, TNS3, H2AC20, UNC13A, AMD1, TMEM229B, ADAM11, OXTR, SLC2A1, TLL1, GPR137C, WWC1, EXOSC5, SMOC1, POLR1G, FTSJ1, KCNIP4, NEURL3, CHAC1, CCT7, LRRC45, ITGB5, WDR35, RING1, KHDRBS2, ICOSLG, OAZ3
Column: pnas.2403331121.sapp.pdf-37-RP11-644F5_11

Genes (31): KDM1B, FIBP, DUSP23, INF2, METRN, CCR10, NOC3L, LDHA, SLC25A25, PSMG4, ABHD6, MRPS11, PIGA, HAO1, EBNA1BP2, GLYCTK, PFN2, CEMIP, GCAT, CNDP2, YARS1, LDLRAD3, CCDC9B, RYR2, MT1G, PDXP, DSE, BEND4, QSER1, PEX7, CUL5
Column: pnas.2403331121.sapp.pdf-38-NDC1

Genes (34): IARS1, MCM2, MTHFD2, FOXD4, LRFN1, EIPR1, MAN1C1, SMPD3, XPO4, MCRS1, HEATR3, MCOLN2, GINS1, DUSP6, FAM216A, MIF4GD, FKBP4, SLC47A2, DKC1, ADSS1, PLA2G4A, RAI14, MYEOV, HNRNPK, CA8, IRF2BP2, CAMK4, STX3, EPN3, PRNP, CD4, NUMBL, EHD4, CSPG5
Column: pnas.2403331121.sapp.pdf-39-VWA5B2

Genes (33): PRELID3B, NAGLU, SSBP3, CMSS1, CA13, PSIP1, ARID5A, ELAPOR1, NUDT22, LONP1, PCDHB6, H2AX, ZBTB45, SLC16A3, PTCHD4, NBEAL2, KCNH6, COMT, NQO1, AFAP1L1, MYO1D, NKX2-5, DDIT4L, ZBTB2, CBX3, PROB1, SETD7, EVA1C, FADS2, CYP51A1, SSBP1, CHRM3, TRMT6
Column: pnas.2403331121.sapp.pdf-40-WDR3

Genes (36): NT5C3B, SLCO2B1, SMIM11, PPP2R2C, TMEM201, RMC1, ARID1A, KXD1, GMFB, CDK2AP2, VDAC1, DHRS13, GCDH, KCNQ5, TMPRSS4, PIM3, VTA1, TWSG1, CACNB1, TK1, HSPA12A, MTMR1, VMAC, COLEC12, NUFIP1, ITCH, TMEM106B, MAX, KCNAB2, PPIF, SRMS, DPH2, SRM, CALR, TCOF1, SLC67A1
Column: pnas.2403331121.sapp.pdf-41-KATNB1

Genes (33): HERC1, ENO3, MTFR2, HTRA1, NQO2, RUMY1, E2F4, GNL3, MPV17L2, HES6, FBXW8, EPAS1, ITSN1, GTPBP10, HSD17B8, MPZL2, MTDH, GNG4, TKFC, TRIM46, ATR, PI4K2A, MBD2, PPARGC1B, NAPRT, ABCB10, ABHD17C, ACAP1, HMBS, XPOT, NAA25, RFTN1, PHLDA1
Column: pnas.2403331121.sapp.pdf-42-LAT2

Genes (33): DDX42, PRKAR2B, LPGAT1, EVX1, SACM1L, NT5DC3, SLC38A12, CTPS1, NEDD9, RPP25, HOXA3, NOP56, XBP1, EPRS1, COTL1, TNFSF13, FSTL3, GLUD1, TTLL5, TTLL12, TUBE1, PDE8A, CLGN, PYGB, PKMYT1, RAD23B, TBC1D30, LRFN4, SLC47A1, NOP16, ARHGAP45, NEK8, ALPK3
Column: pnas.2403331121.sapp.pdf-43-PIGM

Genes (32): DNHD1, IPO5, LTV1, C2orf72, ENHO, FOXJ3, PTP4A3, C19orf81, TRIM24, PRMT3, HSP90B1, CSAG3, EMID1, SLC25A10, TSPYL1, MAMDC4, USF1, TGFBR3L, CHRNA5, DTL, NKAIN1, ZNG1A, NUP210, SRPRB, CKB, CTXN1, SCFD2, AOX1, NES, FDX1, KCNMB4, NUCLEOLIN
Column: pnas.2403331121.sapp.pdf-44-RP11-347C12_10

Genes (34): BCL6B, SLC44A4, CLMN, SH3BP2, PAQR4, AP2S1, CILK1, ABLIM3, ZBTB42, AFG2A, RRP15, SNRPC, ARHGAP20, SCIN, TTF2, GEMIN5, MLLT6, NIPAL2, RBBP4, ZFP36L1, GPR158, MRC2, EFCAB14, LIG3, PRXL2B, DDX56, BOK, NPL, NOL3, BZW1, URB2, RGS11, CALML4, PNPO
Column: pnas.2403331121.sapp.pdf-45-ATAD3B

Genes (37): HLCS, ARRB1, HMMR, FAM133B, MT2A, MAPKAP1, GTF2H3, C10orf143, CMTM4, TRIM33, ANKRD13A, THNSL1, RIMKLA, NUDT16, JAG2, RAD50, ECHDC1, CSRNP1, PROCA1, SEMA3C, ZNF729, SI, PIBF1, AKAP12, SMCHD1, RBM28, NAA20, NIBAN1, TOE1, CHEK2, WNK2, PCSK6, SPOUT1, SMARCA2, ANKRD18B, PTPRB, SLC2A4RG
Column: pnas.2403331121.sapp.pdf-46-MYO10

Genes (34): PAX8, TMEM222, NMB, TEDC1, MAN2B2, DDX55, CD6, OSBPL6, CMTM1, PTK2B, TBP, SLC27A5, ALKBH2, SF1, ELF4, TMEM164, DCAF17, AGAP2, TCAIM, FXN, ZIC5, CLTB, PYGL, ASPNAT, CCDC137, ATP6V1E2, NSMF, CELSR2, ZNF239, SLC16A1, ZNF649, ZNF778, RCOR2, PTPRN2
Column: pnas.2403331121.sapp.pdf-47-PPAP2A

Genes (34): PRKDC, SMG7, PCYOX1L, TRIB3, SMYD2, LYNX1, RFLNB, PLK3, WIPI1, PDCD2L, SRD5A1, ZBTB24, NSMCE1, CACNA2D2, TLE6, LRATD2, EBPL, CBARP, REPS1, NME1, PDE6B, ANP32E, SFMBT2, PTP4A2, CTU2, AR, RELB, TRPV3, MRPS12, IQANK1, MAK16, TBC1D16, TPR, ZNF121
Column: pnas.2403331121.sapp.pdf-48-DDA1

Genes (38): TTC39B, ANKFY1, AMPD2, DCAKD, SLC17A7, WDR24, PHEX, OSBPL1A, ZPR1, PPP2R3B, CYP1A1, ZC3H8, IVNS1ABP, C2orf81, UCHL5, C1orf116, RUVBL1, SGO2, ALG14, EHD3, GRIP2, SYBU, MACROD1, GINS2, ENDOG, RCC1, TELO2, FBXO45, NDUFA12, SPATA13, MAP2K3, AK7, MCM10, RAB3A, UAP1, ACTG1, YIF1A, KNOP1
Column: pnas.2403331121.sapp.pdf-49-BOLA3

Genes (35): CDK13, ISYNA1, NOC4L, HLTF, CLCN2, CAMK2N1, DHFR, BIRC5, PDCD11, HNRNPAB, PNCK, EFHD2, PFDN2, SFXN2, MESP1, NPAS2, PLA2G12A, CTTNBP2, LTB4R, EXOSC2, DCLRE1B, PNPT1, HYOU1, SRSF7, CCNK, RPP40, GATA6, DDX21, TOB1, ADAT2, GFUS, R3HDM2, GRID2, POLR2M, GNB1L
Column: pnas.2403331121.sapp.pdf-50-PODXL2

Genes (34): RNF144B, TRNT1, STEAP1, VIL1, MAGEE1, SNTA1, ME2, TOPBP1, UBALD2, PIGN, FREM1, PES1, PRKAR1B, PAXX, CISH, CTU1, ATP6V0E2, RMI2, SSNA1, OLA1, MAD2L1, LRP3, PRSS41, FRMD4B, LPAR3, SNX18, SPCS3, PCDHGC3, HGD, TANK, CORO6, NSUN6, PRKAB1, CYB5B
Column: pnas.2403331121.sapp.pdf-51-DOK4

Genes (37): RBM14, CLPB, DCXR, FZD4, ITGAE, SLC25A32, YAF2, PHETA2, AP3S1, DDX11, ADRA2A, IDNK, AKAP1, TMEM179, ZNF696, ASMTL, L2HGDH, BRI3BP, ETFRF1, TMC6, POLD2, ID2, SEMA3F, SMCO4, CEBPB, C1orf226, SNX8, EEF1AKMT1, MTR, MCTP2, RPF2, TBX6, KLHL22, TLCD3A, SEMA3G, NTAQ1, ECE2
Column: pnas.2403331121.sapp.pdf-52-RFC2

Genes (37): NXT1, USP13, MYL5, SLC29A1, ZBTB12, PLEKHG4, NDUFAF6, FAM228B, ZNF57, HDIP1, ZNF326, PPRC1, CYP2D6, CHCHD3, ATP8A1, KDELR3, RITA1, SUV39H2, CLIC1, DDX31, CLIC3, MMAB, TYSND1, NHERF2, PAICS, SEH1L, NUDT16L1, ASF1B, TAGLN2, ARFGAP3, TMEM65, UGGT1, NXPH4, MBNL1, CEP83, PDLIM5, ZC3H6
Column: pnas.2403331121.sapp.pdf-53-AC007246_3

Genes (35): ZFAND5, ALKBH8, CD302, UGDH, ANKMY1, NDRG4, ZDHHC3, TMTC3, MRPL35, ACE, MDFIC, HEG1, SCAF8, TRIM3, STAMBP, HGH1, DNAJC25, CHAC2, NAB2, DHX35, ZNF526, PPFIA3, SPSB2, HGF, TPD52L1, FGFR3, KRT8, MED15, ACSL3, ANKS1A, DOC2A, CDKL1, TEF, PSME4, YBX3
Column: pnas.2403331121.sapp.pdf-54-ATP13A3

Genes (35): GPATCH4, RNF207, ZNF695, TFEB, ESCO2, ZNRF3, SEC14L4, CAPG, GAS6, PTCD1, GRB10, PEA15, ZNF37A, SKAP2, CDYL2, ALDH6A1, MID1, PHLDB2, WASHC5, FERRY3, RPIA, FAM174C, TNNI1, UCK2, HYCC1, PSPC1, GABRB3, SLC2A10, RPTOR, DPYSL3, AIF1L, DGKZ, C5orf34, RSU1, GMDS
Column: pnas.2403331121.sapp.pdf-55-MCM6

Genes (36): P2RX5, NT5C, ATG9B, RLIG1, UTP11, EIF3B, SIGMAR1, SEC13, RFK, ZNG1E, MTHFD1, FKBP5, NDUFAF3, TFB1M, NEMP1, ARHGAP33, CYP2D7, FUOM, ACSM3, NOS3, FSCN2, NPC2, DGAT2, ATRIP, MOCOS, MYH3, SLC25A35, ZDHHC21, QPCTL, DNAJC22, LMNB2, SLC7A6OS, GPD1L, LTO1, DNAJC10, POP1
Column: pnas.2403331121.sapp.pdf-56-TOP1MT

Genes (34): TIGD5, NFKBIZ, HROB, OSGIN1, MARS2, FKBP10, FEN1, COLGALT1, UTP20, ACTR3, JPT1, ZFAND3, R3HDM1, SERINC5, ISOC2, DDX59, H6PD, NKPD1, WASHC3, HID1, IFFO2, JOSD2, CHST15, GLYATL1, TREX1, SPR, CENPV, ZNF438, NGRN, D2HGDH, SMAD9, LSM10, NCBP2AS2, MACIR
Column: pnas.2403331121.sapp.pdf-57-B4GALT2

Genes (33): CCDC88C, GPR135, CDKN3, NFE2L3, TRAF5, SYNGR3, TFR2, SSR3, EEA1, RAB6A, FSAF1, EPB41, CSRP2, WARS1, PCK2, MRTO4, DPP10, GTPBP3, TRIM47, TSGA10, EMC7, SLC25A39, MCM4, MYLK, NCBP1, CDC45, GTPBP4, ADRA1A, PSMD11, THEM6, AMH, RBM27, SRPX
Column: pnas.2403331121.sapp.pdf-58-KLF16

Genes (34): THAP2, DNMT1, FZD6, POP5, SPRY1, SH2D4A, AMIGO1, CTBP2, CD320, KIAA1143, G6PC3, DNMT3B, ODF2, MDH1, UTP23, TAPBPL, RIDA, ANKRD22, TRAF3, PPM1M, CSGALNACT1, NALF2, SLC25A33, LMO4, SLC25A22, MAGOHB, ZNF480, ZHX3, PRPS1, RFC3, MYORG, DSC2, EML4, SLC22A3
Column: pnas.2403331121.sapp.pdf-59-RP11-54O7_3

Genes (37): C1QBP, ERG28, NEIL3, HACL1, HNRNPR, LAMTOR2, KHK, CNST, RAB11B, RPS6KA4, IGFBP2, SLC35A1, VWCE, PYCR2, ADAM23, U2SURP, BRIX1, ZFP69B, PDE4A, PRMT7, NCLN, DHCR24, PSRC1, LONRF2, NUDT17, TBC1D4, KBTBD8, PFKFB2, NHP2, CGREF1, DTD1, B3GALT6, NRDC, METAP1D, ENOPH1, NFXL1, GMPS
Column: pnas.2403331121.sapp.pdf-60-ELF5

Genes (33): ZFP36L2, CABP4, PER2, CBS, CCDC85C, MTCH1, ZNF512B, IMP3, CD151, ZFPM1, KCNQ4, RWDD4, MCUB, CLSPN, APOLD1, NPC1L1, PRKG1, ABCE1, TARBP1, PCDHB2, LSM4, PPP1R3E, SLC39A11, DUS3L, MIX23, AK2, RAF1, NAT9, UNC93B1, EIF4A1, WDR76, PAX9, PCDHB14
Column: pnas.2403331121.sapp.pdf-61-ADORA2B

Genes (36): CTSD, ZNF771, ARIH1, ENO1, TUBB6, ZNF511, WDR43, ST6GAL1, SOD2, RCL1, TIGD1, TEX10, NAAA, FLYWCH2, ENTPD5, EIF1AX, HSF4, PUS7L, ALDH18A1, LUM, CARS2, FDXACB1, NR2C2AP, PRMT1, TMEM120B, KIAA0513, ELF3, TMEM248, ENTREP2, UBAP2, URB1, POLA2, KLHL12, RBMX, XPO6, VRK1
Column: pnas.2403331121.sapp.pdf-62-COMTD1

Genes (37): GYG1, FMNL3, S100A10, SERTAD2, INPP5A, CLYBL, SLC4A11, SET, LRRC8B, TEDC2, SH3TC1, CAD, KIF1A, ACAT2, RAPGEF5, SCLY, GADD45A, SARNP, DNPEP, SYNGR2, ST7, EME1, NFYB, WDR46, NHLRC2, RAD51, GOLPH3, TSR1, NEFH, PPP2R2A, MAT2A, TEX15, AMN, MAL2, REX1BD, KYAT1, GTF2A1
Column: pnas.2403331121.sapp.pdf-63-POLR1E

Genes (36): NLGN2, CPT1A, DDHD1, SLC4A7, HMG20B, ZNF860, CDR2L, NOM1, FAH, SYTL5, CFC1, MMAA, TCF7L2, HM13, CAPS2, FGF13, ACSL1, UBA2, SRSF3, DOCK1, LTBP4, DHX37, HSPA9, C8orf33, PODXL, C21orf91, TOR3A, DGKQ, GALNS, COA4, EMC2, MRPL14, WT1, EPHB3, TRAPPC6A, SMIM13
Column: pnas.2403331121.sapp.pdf-64-TRPM2

Genes (38): SAMHD1, HRAS, KIF5C, ZNF25, EFNA5, MYO19, RABL6, TPD52, BOLA1, USP10, LEPR, UNG, RMDN1, C8orf82, ZNF385B, ADK, RHBDF2, MAPK13, ARHGEF3, PCLO, TBC1D8, BTRC, TSLIG3B, MRFAP1, OGG1, NOL8, CNOT10, SRFBP1, TMEM45B, PACSIN2, DDX51, SGO1, ZBTB16, TOMM34, CMTM7, PTER, MRPS2, UVSSA
Column: pnas.2403331121.sapp.pdf-65-TANGO2

Genes (33): AIRIM, CNBP, SLITRK6, H2AZ1, XRCC2, GPCPD1, CMIP, DNM1L, DCTPP1, PCDHAC2, IGDCC4, ALG3, PHKB, PKP2, KANK1, ASL, ZNF460, RPGRIP1L, CTSH, DIAPH2, USF3, PRKAA1, PRMT5, JDP2, ZNF124, NXPE3, POLR3H, FERMT3, LARGE2, PTMS, PPP2R2B, GINS3, NAV1
Column: pnas.2403331121.sapp.pdf-66-SH3BP5

Genes (35): EIF2S1, BCAR3, NIT2, PHGDH, SLITRK1, ZMAT3, PRKACA, GRPEL1, PRR15L, POLR1A, NEK6, GGCT, KIAA1549, CSRP1, TRIB1, ZMYND8, FBXW5, DTYMK, CNOT2, SNAPC5, SELENON, NINJ1, MOB3B, P4HA1, KIF15, COL9A3, ACACA, SLC12A8, CDV3, ARHGAP1, EFNA2, PFKL, PIEZO1, STK10, SIVA1
Column: pnas.2403331121.sapp.pdf-67-FOXP1

Genes (35): GNB3, MRPL20, TOMM70, MIS18A, HK1, INPP5J, ZNF592, GET1, ASB16, PTCD2, ARF1, EIF3H, ABCA3, IZUMO4, AMACR, RNF144A, NR4A1, ASPHD1, ZNF587B, STRAP, HNRNPD, HEXD, PPM1E, RANBP1, TENT4A, TXNDC17, UPP1, IRAK4, KHSRP, COMMD9, ZBTB10, DCAF7, CHRNE, TRIM35, RRP12
Column: pnas.2403331121.sapp.pdf-68-ERN1

Genes (37): GHDC, MAP3K5, EIF5A, PUM3, LRFN3, TSPO, GEMIN4, ZMYND19, ANO7, TRMT61B, UNC119B, NOP58, NUP93, SACK1F, SP4, SLC23A2, CSNK1G3, TC2N, TRPT1, MAPK11, ZNF81, SV2A, POLR1B, GGACT, MKI67, TMEM39B, TRPM4, RIOK1, SURF2, PTCH1, ARFGEF3, ELOVL7, PCGF6, SLC25A15, RAB8A, G3BP1, IFITM2
Column: pnas.2403331121.sapp.pdf-69-HLA-DQB2

Genes (35): EDF1, SLC43A2, TYMP, SLC25A16, GAMT, SLC29A2, ADARB1, JUNB, GYS1, KATNAL2, IGSF9, LSM7, WDR77, HADH, FASN, CX3CL1, DGCR6, PCED1A, SDHAF3, MLST8, CIAO2B, GUF1, SS18L2, NEMP2, AIG1, CEP72, PTGES2, PDP2, PAOX, MFSD12, MCM3, TTC3, BLTP2, STON2, TBC1D24
Column: pnas.2403331121.sapp.pdf-70-MVD

Genes (36): SLC46A1, COPS3, PPIB, ZHX2, TMEM33, RRP1, SLFN5, CCNO, MSRB1, MRPL12, CDC7, ZNF692, DLX1, LRRFIP2, TBCE, SLC27A3, CARS1, STIM1, AP3S2, PKP4, IRX5, RPUSD2, CCAR1, ZNF280C, DPM2, IRS2, OXNAD1, GINS4, HOMER1, CAPNS1, NIPAL3, HDAC4, ANP32B, ERI3, GHR, TSC22D1
Column: pnas.2403331121.sapp.pdf-71-B3GALNT2

Genes (37): DYNLT3, ROGDI, AMER1, TFAM, HDHD5, IVD, SNX22, EIF2B3, IRX3, TAF1A, SLC37A1, CIT, RECQL4, CARM1, MDM2, NDUFAF8, NPTXR, DONSON, GART, PKNOX1, CCT5, PGAM5, POF1B, IDH3A, RAPGEFL1, IMP4, PGM3, QSOX1, CPAMD8, ZFYVE28, ZNF169, ARHGEF28, BAZ1B, TXNL1, AK4, AP2B1, SLC66A3
Column: pnas.2403331121.sapp.pdf-72-ASAP2

Genes (36): GLO1, FAM234B, JPH3, RHOD, TMEM120A, GRHPR, ZNF518A, LRRC58, IDE, MCM8, ZWILCH, PCNX3, OSBPL11, TBL3, OSBPL5, TMX4, YTHDF3, MPI, RASSF7, AKT1S1, NIPBL, FAM3C, SIAH2, SAMD11, MAP3K14, ELMO3, PRPF40B, ALDH3A2, U2AF1, EIF3I, MAP3K20, MSH6, CDHR2, SCRN3, FLNC, SLC29A4
Column: pnas.2403331121.sapp.pdf-73-CDKN2A

Genes (39): AGFG2, DBI, TTC39A, NAA38, UBTF, GRK6, TIMM13, FBXO44, DOCK7, TXNRD1, RAB26, MUTYH, ZNF670, TBL2, NOL12, GALNT7, STUB1, NLE1, AHCY, ATP9B, UBR4, ASIC3, NOP14, MCUR1, LAS1L, WDR62, RFNG, PYGO1, SFXN4, NUS1, TIMM8A, TAP2, BICDL1, SMARCA4, NADSYN1, PFKP, CLPTM1L, NPDC1, HERPUD1
Column: pnas.2403331121.sapp.pdf-74-PSMG3

Genes (34): TFAP2A, URI1, SAE1, DNAJA3, NR2F2, CIB1, PKIB, COQ8B, WDHD1, ATIC, ALYREF, NANOS1, NAA50, TRMT11, MRPL42, TUSC1, C6orf132, SLC2A8, ADAT1, PIGL, INTS13, MRPL36, RHOBTB2, WDR12, SEMA4A, SLC39A14, ANKLE1, TMCC3, CYB561D2, RGS14, TPM1, KARS1, AIMP2, AARS1
Column: pnas.2403331121.sapp.pdf-75-C4orf33

Genes (37): RAD23A, PSD, DCAF13, SUCLG2, ACOT7, STXBP5L, CNOT12, COLEC11, MPV17, RARA, CITED2, NOL9, DPH6, DHRS7B, TARS1, AMBP, RPUSD1, ZNF628, TUBB2A, GIGYF2, PDIA6, UROS, KIF20A, GATAD2A, SLC35B4, CTDSPL, DAG1, XRCC3, COA5, TDRD9, DDX10, EGFR, ATG4C, PRDM15, BAG1, MRPL34, WDR18
Column: pnas.2403331121.sapp.pdf-76-ELOVL5

Genes (39): HJURP, CD99L2, ATP2A2, TRIM65, LRWD1, ZNF652, MICALL2, SLC26A1, ACSF2, GDF11, E2F1, ITPR2, ZDHHC1, AK5, VEGFA, LCOR, KLHL13, PSMD7, ATP1A1, FBXL8, TMEM187, DDIAS, SH3PXD2A, GORASP2, GPI, TMEM50A, PTDSS1, BTBD2, NUP214, CDK2AP1, TMEM134, SNRPA1, MID1IP1, SLC25A19, MTHFD2L, INSIG1, SH3D19, MAPK12, IRAK1
Column: pnas.2403331121.sapp.pdf-77-ZNF614

Genes (37): THAP7, RANGAP1, ADGRB2, RAI1, NMT2, MTMR4, EDA, ZNF574, N4BP2, ALDH1A1, MLXIP, CAMK2N2, PRKX, ZDHHC9, DOCK6, RNF208, ITGB3BP, TTC7B, CREB3L4, OARD1, FAM241A, BAIAP3, CFAP157, BAIAP2, KCNH2, DDX49, KPNA4, OAT, DHCR7, PMVK, CCNH, RRP7A, TRAPPC9, MRPS21, GM2A, MTERF3, B9D1
Column: pnas.2403331121.sapp.pdf-78-STRBP

Genes (34): FAAH, SELENOO, CADPS2, IGF2BP3, MAGI2, ABCB8, RPL39L, ARRDC2, CAMK1, MBOAT2, XPO1, KAT2A, ATL3, BACE1, AIFM1, DPY19L3, SGCE, CDH12, TMEM185B, CPT1C, PTGFRN, CAMK2G, TTK, CDCP1, OAF, TRPV4, PGGT1B, THEM4, ZNF467, SLX9, MPC2, C17orf58, NXT2, TMEM231
Column: pnas.2403331121.sapp.pdf-79-DIS3L

Genes (38): RNASEH1, GEMIN2, MECR, FASTKD1, THRB, ABCF2, OTUD7B, ALG1, METTL21A, LYSMD2, ZSWIM6, ECHDC3, FBXL6, GTPBP6, RANBP3, NUDT5, GATD3, JTB, FPGS, LCLAT1, DTNB, NPRL3, SHMT1, SSH3, CHD1L, ZNF77, TRMT1, PNPLA4, ALS2CL, ST14, PHC1, DCAF5, RABIF, SREBF1, CENPM, SEPHS1, DCBLD1, KBTBD11
Column: pnas.2403331121.sapp.pdf-80-NTHL1

Paper: PMC11295044 (part 1 of 3)
